Paper: PMC10242738
Gene lists read by software from the paper's tables and supplementary files (Rummagene). Names were converted to human gene symbols, whatever the organism studied; row order is not kept.

Column: e-79-00521.pdf-8-Unnamed_0
Genes (10): C9 C12orf57 C4A RLN2 C5 H1-0 C3 C7 C2 C6
